Paper: PMC3299011
Source: Rummagene, which extracts columns of genes from supplementary tables. Genes are given as human symbols even where the study used another organism, and not in the table's order.

Column: fmicb-03-00085.pdf-4-SOD5
Genes (7): MTA2, CITED2, RGS1, ZFP36, NFYB, PTX3, LIF
